Paper: PMC4893747
Source: Rummagene, which extracts columns of genes from supplementary tables. Genes are given as human symbols even where the study used another organism, and not in the table's order.

Column: srep27466.nxml--Type
Caption: eleven studies were considered low quality. The characteristics of included studies are summarized in **Tables 1**  Characteristics of case-control studies included in the meta-analysisBCNHLECRCALLCMLNHL + HLCRCGCPCHC + NCLACBLCLCCCMMCLLGC + CCOC
Genes (9): BCR, BGLAP, CXCL13, GC, LCT, PC, QPCT, RGN, RTEL1
